Source: Rummagene, which extracts columns of genes from supplementary tables. Genes are given as human symbols even where the study used another organism, and not in the table's order.

Genes (1398): LOXL1 ORM2 FCGR2A CLIC4 INAFM2 LYZ JAM3 FABP1 POFUT4 GNPTG MMP15 SMPD1 CFL2 PPP5C TXNDC5 EFNB1 CAPG LAMP2 ATP1B1 ANXA5 SEMA6A CHST10 ITIH3 PPIB CNTNAP5 CTSB SORL1 FGA CD200 NHLRC3 STAB1 TNXB PLD4 CFP DDX42 LTF NUCB1 RBP4 APOA4 NQO2 UBA1 C6 RTN4RL1 FBN1 APOD CANX COL15A1 C9 SEMA6B PCDH17 HRG MARCKS FCGBP CA1 SMIM32 CRTAC1 PTPRK SORCS2 MYDGF RFNG CLEC3B HP FAH BLVRB CACNA2D2 CDH15 SERPINB1 GALNS INHBC GAS6 ST6GALNAC2 SLC8A2 HBD NRP1 GSTP1 PTPRZ1 HEBP2 ENPP5 SPARCL1 PRCP ICOSLG NELL2 ADCYAP1 SEMA3A PDGFB SELENOP LCP1 PEBP4 CPN1 EPHA5 BCAN WFDC1 LAMC1 ADAMTSL2 PRRT1 FRRS1L BID PCDH9 CPD TUBA1B COL6A1 HS6ST1 AP2A1 LAMA5 CLIC1 PRAP1 PTPRD MT3 PET117 LFNG CDH19 DSTN ITGA7 ADGRG1 CTSL C1S F11 GPI OSCAR SERPIND1 SEMA4D PODN CCER2 COL1A2 SPON2 HEXB NME3 C3 C1QB IGLL1 CDH20 SUMF2 LAMA4 VWF SERPINI1 CHST14 ACE B2M SHISA6 IDH3A MAN1B1 GPNMB EPHB6 RSAD2 PCDHA10 ORM1 KNG1 PLA2G15 RTN4RL2 PODXL2 SEMA4C TKT AHNAK CALR TMSB4X ADPGK PCDH7 CBR1 PTGDS ENDOD1 CDH7 TYRO3 CPXM2 GPR37 PIK3IP1 LRIG2 ADA2 AGA FN1 HEXA IFNAR1 NGFR EDNRB CNTN2 S1PR1 FAM234B CD44 RARRES2 KIT DIPK1C LMAN1 CDK7 RCN2 PGLYRP2 SLITRK2 PARD3 SEZ6L2 EPHB2 CDH13 CKB PBXIP1 PGD FCGR3A KRT5 PTTG1IP CRB2 C7 SERPINA1 LRRC4B MPP2 SERPINB6 PON2 CRABP1 FURIN SYN1 SOD2 CYRIB CA4 CHST1 WFIKKN2 DLST MMP14 CTSH ITIH4 COL18A1 VWA1 METRNL LRRN1 TMEM132D ENO2 VCAN CTSS S100A11 PTPRR GPC5 PRKAR1A RAB14 EXTL2 SFRP4 MMP2 VSIG4 TRHDE PEPD CDH11 TMEM132B ASTN2 PON3 SMPDL3A CPN2 SHH RELT CA11 NXPH1 LRRC3B ADAM11 NAGLU GNPTAB ANGPTL7 CACNA2D1 IDS PTPRU VSTM2B FUCA2 PCMT1 GPM6A S100A1 ROR1 MATN2 MDK CHIT1 NLGN2 SELENOM CFHR2 DSC3 AGRN ALDOC LINGO1 PTPRF FAIM2 PCSK1N MET RTN1 GPR158 GALNT18 ST6GALNAC1 TENM1 IGFBP5 TCN2 ACP2 GLDN VLDLR TNFRSF1A XXYLT1 SPARC NPEPPS SIAE SFRP2 PDGFD COL21A1 PCDHGC3 THBS1 UPK3B SEMA4A RNF13 PTPRN MEGF9 NPTX1 DGCR2 TRPC4AP DNAJC3 FETUB ACHE SLC3A2 BST1 DNASE2 CALB2 CSTB BCHE EMILIN3 IGFBP6 PAPLN TMEM132A PIGR ISLR ASAH1 PVR SYT4 COL11A1 MIF GOLIM4 SPOCK2 BASP1 CHRD HSPA8 PRDX2 GALNT17 EPHA10 ITGAM SEMA3B CEL AGT MRC1 HLA-A CEMIP OXT CCDC7 IDH1 CLUL1 CUTA GOLM1 LAMTOR3 BTN2A1 SCN3B EVI2A CYTL1 SEMA6D POSTN GPR37L1 CNTNAP4 SSC5D PLTP TGFBI CNDP2 GALNT1 PDIA6 CNTN6 GFRA3 LGMN KRT2 CALB1 PRDX6 ADAM15 TAFA2 ATP6AP2 VIT IGFBP2 IGFBP3 GALNT7 AFM SEZ6L SPON1 CHI3L1 CD99L2 SMOC1 GAPDH SDF4 WBP2 CYCS PIK3C2G LOC102724971 KDR TFF3 RHOA IFNAR2 ATRNL1 MYH3 ADAMTS4 TMEM132E THBS4 GC PCSK1 TXNDC17 TINAGL1 PLXNB3 LRG1 MSN SEZ6 ADAM22 NCAN CDH4 AKR1B1 VSNL1 HAPLN4 PRSS3 HS6ST3 FSTL1 CAP1 COL4A2 STYK1 SPOCK3 KLK11 SLITRK5 SERPINA6 HBB MDH1 AP2A2 PCDHAC2 APOB SERPINA5 OMD CDH3 TF LRP1B FLNC ACYP2 DPP6 IL6ST GPC1 COLEC12 NRCAM LRP1 PRSS23 FAT3 SDCBP ST3GAL6 AEBP1 LYNX1 SEMA7A PCP4 PGM1 CFL1 MANBA YWHAZ MYOC PDPN PROC CD81 CD9 APLP1 OLFM1 NECTIN3 HLA-DRA A2M ESAM APOC3 DCC CPB1 LMAN2 CADM4 SUMO3 IL18BP NXPH3 CFHR1 NID2 NSG1 ITIH2 ENTPD6 FITM1 MGAT1 UBE2V1 SLITRK4 CETP NCR3LG1 EXTL3 CXCL12 DLD PRDX1 RELN UFM1 FAM234A B3GNT9 MGAT2 YIPF3 FIS1 COA3 VMO1 CBLN4 LNPEP GRIA4 PTN HDHD2 LIPA DDT EFNB3 COL5A1 TGFBR3 NPDC1 HPRT1 PIANP CD163 IL1RAPL1 TIMM23 TIMP1 MFRP RGMB CGREF1 SCG5 CTSO DDAH2 RBKS NPY PKM SHBG FSTL5 ANGPTL2 SCRG1 COL3A1 SUSD2 CLEC11A VWC2 BIRC6 LBP PRRT2 TAFA5 THBS2 VEGFA NLGN4X NAXE CNTN5 SPINT1 CLEC7A PRDX3 MAN1A2 JAG1 PSAT1 GOT1 EFEMP2 CNTNAP2 ITM2A IGSF1 CAMK2B CSF1R KIAA1549L CDH8 MST1 CFD SERPINA4 ADIPOR1 CDH1 SNCG C11orf87 QDPR ADA YWHAB PDGFRB SERPINE2 ARF3 STMN1 OLFML1 ENPP2 PAM SELENOF GLB1 WDFY4 CLN5 CD320 YME1L1 ADAM10 CCDC126 NPC1 SEMA3C MINPP1 PDCD1LG2 NTNG2 LUM BGN MDH2 IGF2 CPM CAT CD164 SDC3 NPTXR CAMK2A CRYM SYT11 IMPG2 ARMH4 TIPE1 YWHAG CDH22 LAIR1 CP CRELD1 SHISA7 ICAM5 SLC12A5 SELENBP1 FUCA1 CEP128 GINM1 GDF11 FXYD1 METRN PVALB ADAM23 HSPE1 APOH IGFBP7 L1CAM SERPINA3 PCDH10 BMP1 MGAT5 MATN3 MANEAL CNTN4 ERAP1 PTPRS CD109 KRT10 COL16A1 PREP PGLS PAMR1 SLC39A12 SERPINC1 NFASC MAN2A1 EFNA1 FAM171A1 UBQLN2 MSLN SYT7 APOL1 CUX2 C8A LGALS3BP DDR1 ERBB4 MMP17 TRH TNFSF12 RTN4R CD93 S100A6 ECRG4 IGSF8 SCG2 RNASE1 LILRA2 MDGA1 NDST1 MANF LAMC3 CADM3 ANPEP GALNT16 LDHB GNS DDAH1 APP B4GALT3 CLU SNAP91 PGAM1 ITGB1 SIRPA CAMK2G SCUBE1 SORT1 CPXM1 TNFRSF21 PPIA KLKB1 PRKCSH LRP4 PSAP CST3 BTD B3GALNT1 MEGF10 GOLM2 RGMA TGFBR2 BRMS1 FKBP1A COMP CCL19 FNDC1 DRAXIN BAMBI CHRDL1 ART3 GALNT2 HAPLN2 CNTN3 GPC4 GRP HYAL1 YWHAE PROCR C1QTNF5 HSPA5 CHGB CTHRC1 GALNT15 SPP1 DPP10 LRRTM2 CBLN3 LGALS1 PTPRT FAM20B ITM2C CBLN1 EIF4B CPB2 ARHGAP40 DNAJB11 GMFB HSPB1 MAP4 GRN FABP5 ME1 RNASET2 SEMA3F APLP2 MIA3 CLSTN1 EFNB2 SLITRK6 CXADR COL14A1 IGLON5 SEMA6C CANT1 FSTL3 VNN1 SMARCC1 FBLN7 PPT1 SEMA4B C2 CD55 C8G TPP1 DMWD EZR DSG2 CCN3 TMEM121 GALNT6 PSMB3 BCAM CTSZ ADIRF CORT NUCB2 B3GNT8 IGF1 C4BPA FBLN5 CRYZ SPINT2 ABI3BP COTL1 PCDH8 NAGA LY86 PLOD2 OAF C16orf89 ERP44 SGCE PAPPA2 GABARAPL2 SH3BGRL3 MRC2 ATRN EPHA7 OS9 B3GNT7 MCAM DCD ADGRL3 TXN DDX5 HMCN1 PGRMC1 PZP EFNA3 UBA52 ST3GAL4 PTPRM CD14 QSOX1 MEGF8 CPAMD8 SLIT3 KRT1 LAMTOR2 ECM2 UNC5C ST8SIA3 SYT3 PLA1A PLEC CTBS MAN2B1 CDH5 PGK1 XYLT1 CHID1 FMOD ANG FAM20C INPP1 ARSG F5 LTBP4 FRZB FGFR3 TFRC NTRK2 RAB1A TREM2 NDRG4 ADAM17 PEBP1 CALM1 NOTCH2 APCS CSMD2 SERPING1 TNFSF13 CCN2 PRRT3 ALDH1A1 HEG1 EGFR YWHAH EXT1 ACTB GNAS HSPG2 CSF2RA CHST12 PLXDC1 FAM174A NICOL1 F10 DLK2 SELL JCHAIN PDYN IL1RAP PFN1 FGL2 PLXNA1 ROBO2 BPNT2 VSTM2A PLOD1 CXCL16 LMOD2 NXPH4 TFPI A1BG CA10 CTSD ADAMTS1 EFEMP1 ENOSF1 AMBP PCDHA6 NCMAP RNASE6 LRIG1 SCPEP1 SUSD5 NOTCH3 FKBP2 STX12 BSG APOC2 LCN2 HABP2 TMEM132C RAB7A NEGR1 SPRING1 C1R TNFRSF6B OLFML3 FLNA LEFTY2 DPP3 DNASE1L1 RDX CALY GSTO1 SHISA4 STC2 HSP90B1 PRDX5 SORCS1 RNASE4 MAN1A1 NDRG2 AOC3 SLPI QPCTL SNED1 GM2A PLXNB2 C1QTNF4 CDH10 NRGN HAMP CNTN1 OSTN DCHS1 AMY2B PCSK6 RIDA APOC1 DNAJC5 TAGLN2 SERPINA7 QSOX2 MGAT3 LRP11 CSPG5 SDC2 SORCS3 TAC3 ASPH NTRK3 TMEM178A NPTX2 PALM ATOX1 TTR VWA7 SHISA5 NPPC MFAP4 RAB6B PTPRN2 POMGNT1 SVEP1 NLGN1 KLK6 HLCS CA2 ST8SIA5 COLEC11 TAGLN3 HGFAC TMEM59L NIF3L1 RMDN3 MASP1 ECM1 SLITRK1 MXRA8 GPRC5B CDH18 NRXN1 FBLN2 ESD NUTF2 LRFN5 CPE MCFD2 BIN1 CCL14 KRT9 SERPINF1 C1RL APOF FAM3A A4GALT VGF RNASE2 PI16 FSCN1 HTRA1 SART1 SHISA8 NRSN2 MGP NECTIN1 HYOU1 EDN3 ATF6B NOTCH1 SPOCK1 HPR CHAD CDH6 APOA2 ADAMTS8 SCG3 AVP NLGN3 FGG SIGLEC14 SRPX MASP2 GUCA2A JAM2 F13B COL12A1 EMILIN1 TIE1 SOD1 CPQ KIAA0319 CRKL GPX3 NSF DNER LAMA2 NELL1 MOG ZP2 AZGP1 CHST6 MDGA2 LTBP2 TRIL DPEP2 GALNT10 PLXNA2 PRNP UCHL1 ST6GAL2 LAMB1 GSN CNN3 CHST15 MAN2A2 UNC5B GSS NEU1 CHGA LRTM2 C1QL3 ALB EFCAB14 UBE2L3 ELN PTPRJ DKK3 TPST1 MRPS33 TIMP4 LDHA LYVE1 PTPRC OPALIN LHPP HSPA1B GAA LAMB2 ENG CIRBP F9 DAG1 ADGRB1 CLSTN2 NRXN2 PPP1R7 PROZ SPRN DTD1 MAN1C1 SMPDL3B CDH2 CPZ SST CLSTN3 OMG PCYOX1 ROBO1 F13A1 CNR1 MELTF AXL CD5L EGFLAM ENPP6 LTBP1 OLFML2B RPN2 ANTXR1 MSTN GDI1 YWHAQ PRELP CACNA2D3 AKR1A1 ACVR1B TWSG1 PDCD6IP F2 DPP7 RBP3 SLC24A2 ACAN PLEKHB1 ITM2B SAA4 PPP3CA C8B OGN MT1E ERAP2 P4HB NRP2 VTN CSPG4 PROS1 CALCB SLC39A10 C5 KIAA0319L FCGRT HAVCR2 MXRA7 GALNT13 CARTPT PLXNB1 CST6 GGT5 LRFN2 CNDP1 PLOD3 PTPRG CD59 IGSF21 ELFN2 GDI2 CAND1 AHSG PARK7 THY1 FCN3 CELSR2 CD248 DCN TIMP2 DSC2 RAB4B COCH RTBDN CD99 ADGRB3 ABHD14A LOC102723407 ISLR2 MAN2B2 DDB1 TPBG PDIA3 SCN4B GBA1 RCN1 VAPA PLG LCAT LAMP1 FOLR2 GGH GDA PKDCC CFI CD46 SERPINF2 CCK ACYP1 CHPF CHL1 SEMA3G HAGH HSP90AA1 NCAM1 APOM BLMH ENPP4 PRKAR1B APOE GALNT5 TMEM126B C1GALT1C1 EXT2 PLBD2 WARS1 MAG ITIH5 SDC4 TNC SELPLG ADGRF5 C1QTNF1 AP2B1 SLC5A5 S100B TPI1 GLA TPD52 MIA PLXDC2 LYSMD3 B4GALNT1 FSTL4 FGFR2 SERPINA10 NID1 GLG1 NRN1 CPVL CFB DIPK2B STIM2 TM9SF3 GTF2IRD2 IGFBP4 GAP43 SH3BGRL KRIT1 GLRX VASN AJAP1 PCSK2 HSPA13 ENO1 ARSA GALC INAFM1 ABCA2 ABCA8 RNH1 TAGLN ICAM1 GPLD1 ULBP2 TMEM25 PCDHGC5 ASTN1 ENOPH1 CX3CL1 SCUBE2 COL6A2 EMILIN2 LGI1 GLOD4 IGFBPL1 EBI3 ALCAM GFRA2 HK1 NTNG1 VCAM1 MFGE8 QPCT LAMP5 ROBO4 TALDO1 PNOC CAMK2D GSR PCOLCE NCALD SULF2 MANSC1 NOMO2 VCL NRXN3 PLD3 NTM TWF2 NENF CSF1 OPCML PENK C1QL1 CORO1A ADAMTS2 SOD3 ANXA2 NPC2 NCAM2 CRIP2 WFDC2 TMED7 FBLN1 ATP6AP1 CTSA NEO1 LINGO3 ADGRB2 GGCT TNR XYLT2 CHST3 COL28A1 HPX PRL B3GNT2 CADM2 B4GALNT4 SLC12A2 FGB FKRP SIL1 DBI FAT2 PDIA4 SLC38A10 GOT2 ADAM9 B4GALT1 MLEC CHI3L2 HLA-C CADM1 C4A SAA1 PSMA4 HECTD2 ICAM2 COL1A1 EPHA4 FREM2 B4GAT1 CFH ALDOA VIM FXYD6 SBSN KCTD12 FAM3C CACHD1 CRISP3 INHBB PDGFA TMEM123 FLRT1 GASK1B EPDR1 EFNA5 ADGRL1 GRIA2 GAD2 PITHD1 COL6A3 PLS3 ANGPTL1 IGF2R CTSC LY6H PCSK9 IGFALS APOA1 ITIH1 FAT1 GANAB PON1 PCDH1 MMRN2 SLIT1 NBL1 SUN3 IMPA1 C1QC UBE2N LRP8 NME2 APMAP CDH9 LSAMP PPIC C1QA SV2B CTSF C1QTNF3 SKP1 COL4A1 TMED4 CNTFR TGOLN2 ITGBL1 LDLR F12
Column: 13024_2025_841_MOESM3_ESM.xlsx-Table_S5-Gene_Symbol

Paper: PMC12057231
